Paper: PMC7232420
Source: Rummagene, which extracts columns of genes from supplementary tables. Genes are given as human symbols even where the study used another organism, and not in the table's order.

Column: toxins-12-00220.nxml--Name
Caption: and animal pathogens. (Please note that the abbreviations of host proteins are listed in **Table 1**)  List of host protein abbreviationsAPC/Ccdh1BAHD1CYBBDDX3EF1αG9aHDAC1IL-8IL-10LARP7MAD2BMAN1MDM2MED15NEDD4LNEDD8NF-κBNOXp300p32/C1qBPP53PCGF5PKN1 and PKN2PLEKHN1RSK1RYBPSATB1SKP1STAT1SUPT5HTNFαU2AF35/U2AF1
Genes (22): BAHD1 CYBB DDX3X EP300 HDAC1 IL10 LARP7 LEMD3 MAD2L2 MDM2 MED15 NEDD4L NEDD8 PCGF5 PLEKHN1 RPS6KA1 RYBP SATB1 SKP1 STAT1 SUPT5H TP53
